Paper: PMC9573969 (part 3 of 3)
Gene lists read by software from the paper's tables and supplementary files (Rummagene). Names were converted to human gene symbols, whatever the organism studied; row order is not kept.

Column: DataSheet2.xls-Table_S3-Unnamed_142
Caption: Click here for additional data file
Genes (30): CYP1A1 JUN ORC6 HDAC6 CCDC106 FAM162A MADD LDLR HIF1A CYB5R3 SF3A1 SDC3 TKT EIF1B DBP DYRK2 IPO7 SYT12 PGM1 SLC12A4 MRAS MVP ISG20 IL18R1 ID2 CHST3 DCBLD2 GPX3 SEC14L1 CSF2RA

Column: DataSheet2.xls-Table_S3-Unnamed_143
Caption: Click here for additional data file
Genes (30): HAS2 USP15 AHNAK TOMM22 UQCRC1 RAD21 TMEM97 BTBD3 TPD52 TGIF1 CCL2 AK3 RNF19B PAX3 PDE4DIP PRKACA PLA2G7 GALE IL7 LSM7 FERMT2 LDHC PRDX6 LAMP3 PLK1 PPP2R5B CD44 CDK4 SIRPA CEP131

Column: DataSheet2.xls-Table_S3-Unnamed_144
Caption: Click here for additional data file
Genes (30): GLRX GRB7 S100A12 BPGM CDK4 SLC67A1 LXN PRKCD ICOSLG SLC46A3 ARPP19 ACAT1 VIP CAT RIOK3 VPREB1 RNF19B LLGL1 BCAP31 ERP29 IL2RG AGL CDK5R1 NUDT21 BATF DKK1 POLE ERH MED24 PRKCH

Column: DataSheet2.xls-Table_S3-Unnamed_145
Caption: Click here for additional data file
Genes (29): MRPS11 CDKN1A DRAM1 FLNC RPL14 NPM1 SIDT2 RASAL2 CD70 ERBB3 DNMBP CENPA PTGDS ATG4B ICA1 COPS5 MAPK13 SNAI2 H2AZ1 RBX1 BCL11B B4GALNT2 STEAP3 STARD3 TSHB TNFRSF8 OMD CMTR1 GRB2

Column: DataSheet2.xls-Table_S3-Unnamed_146
Caption: Click here for additional data file
Genes (29): SYNGR2 HOXC10 GAPDHS IL4R PPARGC1A FABP5 HOMER1 GABARAPL2 ETF1 SRSF6 MARK2 BRMS1L B4GALT1 CANT1 PHEX PCNT PITPNC1 RGS1 DLAT DST MPP2 CACNA1F AUTS2 FOXJ2 ATP6V0C PSMB3 IL10RA PARD6G NEDD9

Column: DataSheet2.xls-Table_S3-Unnamed_147
Caption: Click here for additional data file
Genes (29): IFRD1 GALM CTPS1 GMPR2 SLC35D1 KRT13 RPS6KA5 CCL11 TPM4 B2M COL9A1 TCEA1 CAV3 PDK4 SAT1 SLC6A12 AKR1B10 GSK3B BIK MEST DNAJB4 DHCR24 GNGT2 PTGR1 EREG SLC31A1 MRPL15 ALMS1 BCL2

Column: DataSheet2.xls-Table_S3-Unnamed_148
Caption: Click here for additional data file
Genes (29): KPTN VEZF1 P2RX6 RIPK2 BHLHE40 DOCK4 CUL4A JAK1 RAD50 NRXN2 TIMM10 PDCD4 GCNT2 DCTN4 PRELID3B NCBP2 GAD2 DCN CYB5A POU2F1 KRT15 TPRKB AQP9 ADRM1 RIOK3 SQSTM1 NME1 NUP205 CSF2

Column: DataSheet2.xls-Table_S3-Unnamed_149
Caption: Click here for additional data file
Genes (29): HAS1 COX17 BCL2L2 PTPRG MAP3K20 EOMES TOB1 SLC7A1 FLNA PTPRD EPHB2 HAX1 KCNMB2 LDHA PPP1R3C KRT15 MMP12 RTN3 LPIN2 CD69 RRP8 DST PDE4B GLO1 GJA1 EPHA2 CYP4F11 TRA2B SORD

Column: DataSheet2.xls-Table_S3-Unnamed_150
Caption: Click here for additional data file
Genes (29): SLC30A3 SLC7A2 PSMB10 MYD88 MAPK8IP2 IL4I1 PHGDH GPR65 PMP22 SNN FBXO4 NOP2 FEZ1 CSE1L NDUFAB1 KIFAP3 KCNK5 SERPINE1 PC PAX4 COG2 FOXN3 KLHL24 CHUK IL1A KCNIP3 LARGE1 ECI1 CMPK2

Column: DataSheet2.xls-Table_S3-Unnamed_151
Caption: Click here for additional data file
Genes (28): MRPL11 IGFBP4 CDK2 RHOF SCARB1 PLEK FAS CROT LPIN1 PAICS PSMA2 PTRH2 FDX1 PMM1 IL13RA1 TP53INP2 GMPS HMGA1 ACHE CPE CUL1 BTG2 PPP4R2 MXD1 CCNO LAD1 ERBB2 G3BP2

Column: DataSheet2.xls-Table_S3-Unnamed_152
Caption: Click here for additional data file
Genes (28): RHOH COPA DNAJA1 XRCC3 SDHC BMP1 EIF3D ARHGAP29 SS18 RRP9 TUBB2B ACOX1 TIMP2 PDHA1 STAT5A STAG1 NHP2 FXN TPD52L1 NOL3 SLC25A1 CDH13 AXL PIM1 MPZL2 ONECUT1 GPR3 CDR2

Column: DataSheet2.xls-Table_S3-Unnamed_153
Caption: Click here for additional data file
Genes (28): MMP2 CCND3 RASAL2 ANKH TRAIP IGSF6 CLNS1A DAP3 CLDN3 CDC6 DENND5A NOD1 CXCL14 GRID2 MRPS12 RFC4 LUC7L3 TBC1D30 NQO1 SDC2 LRP1 GART EEF1E1 MMP8 MEFV SAMM50 IFI30 RAP1GDS1

Column: DataSheet2.xls-Table_S3-Unnamed_154
Caption: Click here for additional data file
Genes (28): CCND1 F2R ITGA2 LTA4H MYO1E ARL4A PVR GM2A PRNP HPRT1 CA2 CBR4 SCUBE2 ICAM5 FCER1G DPYD SLC25A38 CEL TRIM28 TCL1A CASP6 PRMT5 AGRN CCNB2 PPM1D CFH COX10 SEC14L2

Column: DataSheet2.xls-Table_S3-Unnamed_155
Caption: Click here for additional data file
Genes (28): SDF2L1 CDC20 PGD CUL5 ENDOD1 CLN6 CXCL10 IL13 TENT5C FLNA PSEN2 TAPBP RPS12 RBSN CCL24 TACR3 RIGI NME1 RSL1D1 PIF1 BLVRA VWF NEFH RHOT1 VHL SNCG PLAG1 DOCK2

Column: DataSheet2.xls-Table_S3-Unnamed_156
Caption: Click here for additional data file
Genes (28): SNX14 FBXO34 SPHK1 MYH9 RASA2 PAK1 ABCC3 PKP1 HR PDCD4 AMD1 FOXO3 DAPK2 SLC25A28 HNRNPC SRSF2 EPS8L2 TAP1 ANXA5 TXN IL6ST SERINC1 ACAA1 PDE4B GPRC5B FKBP2 MFAP5 DDX39A

Column: DataSheet2.xls-Table_S3-Unnamed_157
Caption: Click here for additional data file
Genes (28): MARCKS HNRNPU RABGAP1L CD209 RDH11 BMPR1B DARS1 LSP1 SMOX LCP2 PTHLH IRF6 BACH1 COPS5 SCARB1 FDXR GINS2 CD80 TM4SF1 PDGFB PTPN1 XPO1 IRS4 COQ9 CTSV ACADSB NEDD9 PAM

Column: DataSheet2.xls-Table_S3-Unnamed_158
Caption: Click here for additional data file
Genes (28): VCAM1 IL12B GCA SLC6A8 NCOR2 TNFAIP8 TNFAIP3 PBK TRIM29 LDHB RDH11 IRF7 NR3C1 SMC1A HNRNPD APLP2 BLCAP PDPN WIZ IL10RA GPX4 CAPN5 TGFBR3 TTPA B3GALT6 MALL XRCC6 CXCR4

Column: DataSheet2.xls-Table_S3-Unnamed_159
Caption: Click here for additional data file
Genes (28): IRF7 EHD1 SLC2A5 RHOD HES6 ETF1 SFRP4 ORC5 MAP6 DHX16 STRN MLLT11 SOD1 MKNK2 CCK AQP3 SLC25A3 ACTN4 ACVR2A ENO2 MRPS30 REEP1 SSPN PKP2 PMS2 EPHA5 CCNL1 UNC13B

Column: DataSheet2.xls-Table_S3-Unnamed_160
Caption: Click here for additional data file
Genes (26): CXCR3 MRPL9 ABCB6 PRSS3 MET ATP1B1 ASF1A GCNT2 LGALS1 SOX10 SRPX TRIM58 SAP30 TNFSF10 LAMC2 PTCD3 ACTG2 ST6GAL1 FUT4 CD82 EIF4A2 INPP5F CCNA1 PKD2 GCLC NUP93

Column: DataSheet2.xls-Table_S3-Unnamed_161
Caption: Click here for additional data file
Genes (26): RGS4 POLE3 MAN1A1 ATP2A2 EXOSC8 TCEA1 MTHFD2 NEGR1 SNN LARGE1 CLIP2 CCRL2 DCN PHLDB1 PIGR PRKCB KATNA1 SPRED2 PPIF EFNA1 RACK1 GUCY2D BDH2 COL4A2 LMO2 SH2B1

Column: DataSheet2.xls-Table_S3-Unnamed_162
Caption: Click here for additional data file
Genes (26): GMPPA MAP2K3 CXCL9 SLC2A8 CSRP1 POLD2 SLC31A2 CDC42 CACNG1 GLRX MYBPC3 NF1 ENPP2 DHRS3 IGFBP1 ST14 SPSB1 CDKN1A VWA5A SLC25A12 AVPR1A PICALM CDH6 MLH1 HNRNPD SELL

Column: DataSheet2.xls-Table_S3-Unnamed_163
Caption: Click here for additional data file
Genes (25): SAT1 ADAM23 SERPINC1 TSC22D1 TIMM50 NCOA4 NUP107 HSPB8 FZD5 IRF4 FDFT1 PSMB8 PLXNB1 POLA2 NDC80 ITGA7 PIK3R5 BPNT1 H2AZ1 TCHH SPHK2 ACKR3 PTPN6 HSPD1 ITIH4

Column: DataSheet2.xls-Table_S3-Unnamed_164
Caption: Click here for additional data file
Genes (25): NCF4 CDCP1 AIMP2 HIRA ANG PAM F13A1 GDE1 PRKAR2B TLK1 GAB2 NFKB1 SYTL2 MRPL34 ORC2 NT5E SERPINC1 B4GALT5 AIFM1 PLCG1 SPTAN1 ITGA5 IGFBP2 PROS1 HDAC3

Column: DataSheet2.xls-Table_S3-Unnamed_165
Caption: Click here for additional data file
Genes (25): UBE2D1 GPR87 TP53 CCNK SGMS2 UNC119 TGFBI NOP56 SIK1 CCNG2 DPYSL3 NRP1 MCM4 HIF1A TPST1 KCNH2 TAOK2 RORA CAPN9 SLC6A9 SORBS3 BATF2 RPS6KA2 ANG ISCA1

Column: DataSheet2.xls-Table_S3-Unnamed_166
Caption: Click here for additional data file
Genes (25): MARCO CLCF1 PPP1R15A APOBEC3F LEAP2 GAL3ST1 RHBDF2 TCF7L1 CERCAM COCH KLF10 PPIB HLA-B PC HSPA4L LIF NNT MRPL35 SOX9 PRDX3 TFRC PPP1R15B SYNCRIP DCN TBCD

Column: DataSheet2.xls-Table_S3-Unnamed_167
Caption: Click here for additional data file
Genes (25): SCD JUP USO1 ARHGEF12 HMGA1 TGM2 ALDH7A1 NUDT15 GATA3 TFPI2 CD14 NFS1 MRPS18B CCR1 HES1 TLE3 IDH1 LATS2 MDH2 CAPZB CSF1 TGFB2 NFE2L2 NRTN SIAH2

Column: DataSheet2.xls-Table_S3-Unnamed_168
Caption: Click here for additional data file
Genes (25): MBL2 HSPA9 NUCLEOLIN PGRMC1 NFKBIB GNAO1 EIF2AK2 PLAC8 NT5E FOSB SGCG IRF5 PSIP1 SMPX ADGRL4 TGFA DOCK2 PPP2R5B IKBKG EPRS1 DUSP5 ABCA1 SERPINA1 F2RL2 FKBP5

Column: DataSheet2.xls-Table_S3-Unnamed_169
Caption: Click here for additional data file
Genes (25): STC2 SLC2A1 COX7B ITGB3 TNNC1 ZNF277 ISCU ROS1 IDH1 RAD23B CTTN C3 DDX39A CYP17A1 DEGS1 CASP3 FBP1 SLAMF7 MRPL15 UCK2 KPNA2 LYPD3 UNG DSC3 PER1

Column: DataSheet2.xls-Table_S3-Unnamed_170
Caption: Click here for additional data file
Genes (25): E2F2 ATP2C1 NFAT5 HMGCS2 USP16 MYLK HSP90AB1 ARPP19 MARCHF2 ACTB PYGL TPD52 CFD GTF2H1 PNMT SMC4 SNRPB ISOC1 TPST2 AMFR MRPS15 PDLIM4 EPB41L3 LDHB CA2

Column: DataSheet2.xls-Table_S3-Unnamed_171
Caption: Click here for additional data file
Genes (25): AKT1 CDKN1B NDP RPL34 CTHRC1 ARFGEF1 CP P2RY14 EGF NDUFV3 TOMM70 RPA1 ATP2B1 ALDH3A2 TUBG1 TNNI1 UCP2 RB1 SYNPO PCSK1N NADSYN1 PHKG1 IFITM3 COX8A SERTAD1

Column: DataSheet2.xls-Table_S3-Unnamed_172
Caption: Click here for additional data file
Genes (25): STAT3 DHRS7B TCIRG1 FUCA1 ARG2 TUBA4A MTHFD2 PPP2R2C MX1 ECM2 BTG2 HSP90B1 FGF13 BAG1 PSEN1 IL12B HMGN2 MYH9 SRPK1 SYNJ1 UMPS NDST3 CD9 INHBB RIPK2

Column: DataSheet2.xls-Table_S3-Unnamed_173
Caption: Click here for additional data file
Genes (25): PPP2CB ABLIM1 HRAS HNF4A PLVAP ERO1A IL6ST RXRA ISCU FN3K IFNG MSR1 BHLHE40 NCOA3 IDH2 HUWE1 WEE1 MAD2L1 CRLF1 LIPA IKBKB SRSF10 LMNB1 MIGA2 CDKN1C

Column: DataSheet2.xls-Table_S3-Unnamed_174
Caption: Click here for additional data file
Genes (25): CALB2 PRDX4 SNRPD1 PTPRE HLA-A ABCG2 SLC16A6 REG1A MGLL DHX15 APP SORD GRHPR PSMC4 NR6A1 AREG ABI1 PTGIS POLR2F PCSK9 ADAM17 COL6A1 MMP9 GCNT1 GSR

Column: DataSheet2.xls-Table_S3-Unnamed_175
Caption: Click here for additional data file
Genes (25): ABCA1 ACTC1 ABCB1 MDK ITSN1 NQO2 PITPNB FASN MAPRE3 DAAM1 IL15 ROCK1 IL6 TNFRSF11B CCL25 AVL9 TPBG SOCS5 CASP8AP2 MCM4 F2R PHF5A RNF144B DGKG PCK1

Column: DataSheet2.xls-Table_S3-Unnamed_176
Caption: Click here for additional data file
Genes (25): CEP192 CHPT1 CLCA2 PKD1 INHA NDUFC2 SMARCC1 IRF8 RSAD2 OCEL1 MCM7 PEMT GNG2 RPS5 FASTKD4 ADAMDEC1 PCDH7 EPRS1 GZMA ALDH3B1 DHCR7 RNH1 AGPAT4 HES1 TGFBI

Column: DataSheet2.xls-Table_S3-Unnamed_177
Caption: Click here for additional data file
Genes (25): GALK2 ACO2 PTGER3 SH3BGR SRD5A1 SLC12A2 SHMT1 SPHK1 CGRRF1 IFNAR2 CCDC28A CCT7 HSPA5 ME1 ADRA2C MRPS22 RREB1 CDK8 TAP2 HKDC1 IRF8 MYBBP1A BCL6 BUB1 GAS1

Column: DataSheet2.xls-Table_S3-Unnamed_178
Caption: Click here for additional data file
Genes (25): IL18RAP CSRNP2 BARD1 HDGF CTH POR MAP7 LONP1 GMFB PRPS1 NDST2 NOTCH2 GMPS NOTCH1 CD74 FYB1 IRS2 CMBL GEMIN4 RABEP1 TUBG1 PRSS2 EIF4G3 ELOVL5 GUCY1B1

Column: DataSheet2.xls-Table_S3-Unnamed_179
Caption: Click here for additional data file
Genes (25): ACP5 DIAPH3 DYNLT3 KIF2A TNPO2 ATP6V0E1 UBC AMIGO1 PLEKHG2 ACVR1B IL7R ABI1 CADM1 RPS6 MTHFD2L RTP4 RAPGEF6 NMT1 SLC2A3 HTR1B SCG3 KLF4 NEDD4L AHCY TSC2

Column: DataSheet2.xls-Table_S3-Unnamed_180
Caption: Click here for additional data file
Genes (25): PPP4C RBM4 ATP5PO SMAD3 OXTR CEBPD FGF16 TGFB1 PPIF NUP153 SNRPB2 CASP4 RICTOR PRAF2 CCL7 TPBG RAF1 CACNA1H SLC10A3 PTGES3 BMP2 PHYH CD276 ABLIM1 ADIPOR2

Column: DataSheet2.xls-Table_S3-Unnamed_181
Caption: Click here for additional data file
Genes (25): MPC1 XPNPEP1 CCL5 GAMT MAP3K20 GSTO1 ANKZF1 PSMC4 IL23A IL2RB TENM2 ALDH6A1 NUFIP1 SCG2 BPGM SNX10 PSMC3IP CHST2 GPX2 FDPS PRDX3 F10 FAS BCL2L11 SOX3

Column: DataSheet2.xls-Table_S3-Unnamed_182
Caption: Click here for additional data file
Genes (25): CDC20 NLGN3 SLC24A3 SMAD3 ITGB3 CTSH XRCC6 CDKAL1 IL6 TAT CXCL6 KRT17 DYNC1H1 GPI ENG CDC25A CAMK2B METTL3 DBT SAP30 HSPA8 BRCA1 OGFR TWSG1 CIRSR

Column: DataSheet2.xls-Table_S3-Unnamed_183
Caption: Click here for additional data file
Genes (25): KIF1B PLK4 MARCHF6 RBM5 TUFM TM7SF3 NDUFS3 RAB17 F8 G3BP1 PNN EPHB3 AFG3L2 RBCK1 SKAP2 ARL4A TAP1 CDC42SE2 FSCN1 SLC6A6 SHOX2 FGR GFPT2 PDAP1 MMP1

Column: DataSheet2.xls-Table_S3-Unnamed_184
Caption: Click here for additional data file
Genes (24): NKIRAS1 RRP9 MAST4 PLAGL1 MAP3K1 SRI HSD17B10 MSC ZBTB16 ELF3 COX6C HTRA2 HUS1 IL18RAP ARHGEF7 PLAU SELE GADD45B SGK1 RRAS APOA4 JUP STARD4 TNFAIP3

Column: DataSheet2.xls-Table_S3-Unnamed_185
Caption: Click here for additional data file
Genes (25): KCNK5 RIBC2 PTPN14 IGSF3 ACP1 CAPG APP CDC45 APLP1 DMD GNG11 CASP7 IFIH1 LYSMD2 MRPL3 ST14 DYNLL2 CAP1 RAB34 NOD2 RBBP7 LDHC RPE IL6 BUB1

Column: DataSheet2.xls-Table_S3-Unnamed_186
Caption: Click here for additional data file
Genes (25): ARPC5L MYO1E APLNR SKIL PRDX3 CIDEA AKAP12 TSPYL2 CAP2 TYMS C5AR1 NCOR2 BTRC MBL2 PTCD2 MEIS1 AKAP10 CXCL13 CSF2RB B4GALT4 IL15RA EXOC4 PDS5B PLPP1 ELF1

Column: DataSheet2.xls-Table_S3-Unnamed_187
Caption: Click here for additional data file
Genes (25): ST3GAL5 TNIP2 SPRY4 NOP56 BIN1 NGB ACTA1 GPI MGST3 TES ITGB4 ERAP2 UQCRQ ILF2 TGFB2 MAP3K1 DEPDC1 EMP3 MOCS2 RPS6KA2 PGLS CAPG HNRNPU MXRA5 SLC3A2

Column: DataSheet2.xls-Table_S3-Unnamed_188
Caption: Click here for additional data file
Genes (25): SOD3 ISG20L2 EIF5A FOXC2 S100A4 HTRA2 NOTCH2 VDAC3 TIAL1 C1R PEX14 VCPIP1 SRSF2 SLC66A2 EIF2S2 CLEC5A KIF5A ASB7 BCL3 NMU CBL MXD3 ENPEP SCN9A RRAGD

Column: DataSheet2.xls-Table_S3-Unnamed_189
Caption: Click here for additional data file
Genes (25): BCKDHA IL6ST GLS2 PPP1R8 CXCR4 HSD17B2 MT2A HSPA1A LDLRAP1 RPS3A PANX1 TACR3 SHE MYO15A CASP3 IMPDH2 TH RFC1 NTM FOXO4 BCL6 CD9 IER3 LALBA SDCBP

Column: DataSheet2.xls-Table_S3-Unnamed_190
Caption: Click here for additional data file
Genes (25): ALDH9A1 COL5A1 SYNGR1 FJX1 CMKLR1 EFS PDCD2L LRP10 SF3B3 GALNT1 ANGPTL3 LRPPRC ATP2A2 GSPT1 SLC5A5 RNASEH2A VAV2 SLC4A4 RAF1 COX6A1 NIN ENO2 NUP98 CCND3 PDLIM5

Column: DataSheet2.xls-Table_S3-Unnamed_191
Caption: Click here for additional data file
Genes (25): PC GPC1 DLD RETSAT CCND3 IKZF1 CDKN2A PFKM NFKBIA FAS MEP1A CHST8 NOP16 PRMT2 KRT5 NEK7 NOTCH4 ST8SIA4 EWSR1 AKT3 DNAJB9 RHOT2 EDN1 SH3BP5 GGA2

Column: DataSheet2.xls-Table_S3-Unnamed_192
Caption: Click here for additional data file
Genes (25): ALDH3B1 ECH1 BDNF PDLIM5 EIF1 TST WDR33 HDLBP ZNF112 AK2 ADRA2B SYMPK SRSF7 SELENOS MERTK KIF5B SORBS2 ARL2BP LRIG1 CCL13 HMBS MAP4K3 TMT1B COL6A2 NHLH2

Column: DataSheet2.xls-Table_S3-Unnamed_193
Caption: Click here for additional data file
Genes (25): RPL3L ADAM12 DTNA BMP2 CIT GNL3 CYP2E1 THSD4 LTA ST8SIA4 TFAP2B GCLC ENDOD1 MTF2 CEBPB RHOT2 ANGPT1 HACL2 TOP2A MYCN BAIAP2 CDC42EP1 SWAP70 STX4 RIT1

Column: DataSheet2.xls-Table_S3-Unnamed_194
Caption: Click here for additional data file
Genes (25): DUSP4 SKAP2 BCAT1 NCAN BAX FCER1G VCL UBQLN1 PVR PIK3R5 CKB RETSAT E2F4 XCL1 CLIC3 P4HA2 LY75 SLC39A8 FKBP4 VPS50 PECAM1 ING3 EXOSC7 KIFC3 HNF4A

Column: DataSheet2.xls-Table_S3-Unnamed_195
Caption: Click here for additional data file
Genes (25): LTF MTRF1 CLIP1 CXCL12 CD80 HTATIP2 MRPL23 PECAM1 IRAG2 LGALS3 STIP1 SPARC JPT1 IL2RB ATOH8 RABGAP1L NDUFB7 PDLIM5 SOD1 BCL3 TGM2 NXT1 STAB1 MADCAM1 TAPBP

Column: DataSheet2.xls-Table_S3-Unnamed_196
Caption: Click here for additional data file
Genes (25): GLUD1 SLC19A1 NAV2 DUSP2 ETS1 CCSER2 NOS2 VAMP5 PURA DAPP1 TNFAIP3 POP7 SPDEF IRF1 ITGA9 SLC1A5 ICOSLG SLC7A11 RAD23B TGM2 H1-2 PDGFRB STK38L MED24 ATP4A

Column: DataSheet2.xls-Table_S3-Unnamed_197
Caption: Click here for additional data file
Genes (25): RPL9 DNTTIP2 SUPV3L1 PTPN6 GFPT2 CDH13 ABCB8 HOXB9 SYNCRIP RPS10 ARPP21 MEIS2 SLIT2 KHNYN SNAP91 ICAM4 IRF8 PNP IL18BP ABCF2 RRP12 YWHAE SLN CD86 AK3

Column: DataSheet2.xls-Table_S3-Unnamed_198
Caption: Click here for additional data file
Genes (25): SERPINB2 ADCY1 EVI5 KLF2 GRPEL1 RAPGEF5 P2RX4 PAFAH1B1 ZNFX1 TRO MXD4 SLC66A3 ATP2B4 PHB1 NFYC EIF2S1 BCAT1 XYLT2 MBOAT2 NOTCH2 AGER WWTR1 ITIH1 NINJ1 SELENBP1

Column: DataSheet2.xls-Table_S3-Unnamed_199
Caption: Click here for additional data file
Genes (25): ARTN ATP5MC1 CLDN5 CD36 AP4B1 SEC61A1 WRN ATP6V0A1 FOSL2 CEP72 DDX21 ST6GALNAC2 COLGALT1 TNC ARID5B POR TFPI2 ABI1 LYAR TNFRSF1B PDP1 IL9 ETV4 TLX1 DHCR7

Column: DataSheet2.xls-Table_S3-Unnamed_200
Caption: Click here for additional data file
Genes (25): H2AZ2 CYC1 PIK3CG APOL6 SULT2B1 CAST PFKL ACSM1 HMOX1 UCP2 ALDH6A1 CX3CL1 EFHD1 MICB ADCY9 CSNK1D MPZL1 IL27RA GPNMB SERPINB8 PPIA ADD3 PAN2 CD86 GPX7

Column: DataSheet2.xls-Table_S3-Unnamed_201
Caption: Click here for additional data file
Genes (23): P2RY4 SLC28A2 ITIH1 CHST4 APOD OAT MXD1 TGFB3 AKAP1 DYRK3 ODF2 S100A13 TYR WASL TPH1 RAD9A WIPF1 PABPC1 DYNLT3 STAT4 CCT6A UQCR11 SPC24

Column: DataSheet2.xls-Table_S4-Different_expresion_of_cuproptosis-related_genes; DataSheet2.xls-Table_S5-The_correlation_between_differentially_expressed_cuproptosis_genes_and_FDA_approved_drugs
Caption: Click here for additional data file
Genes (11): DLD PDHB DLAT PDHA1 LIPT1 GCSH SLC31A1 CDKN2A FDX1 LIAS MTF1

Column: DataSheet2.xls-Table_S6-The_raw_qPCR_data
Caption: Click here for additional data file
Genes (17): ATP7B FDX1 MTF1 GAPDH GCSH PDHA1 SLC31A1 DBT ATP7A PDHB DLD LIAS GLS CDKN2A DLAT DLST LIPT1

Column: DataSheet2.xls-Table_S7-Unnamed_2
Caption: Click here for additional data file
Genes (28): BTLA GPR146 CD4 CCL17 CD8A PMCH HLA-E CD40 PRF1 BACH2 PDCD1 B2M CLEC4C CCL16 IDO1 VSIR IFNG CD2 CMA1 CD1A EVI2B IL12RB2 KLRC1 CCL5 ITM2C CD83 DDX4 CXCL10

Column: DataSheet2.xls-Table_S7-Unnamed_3
Caption: Click here for additional data file
Genes (26): HLA-A TPO SELP CD1E VSIR LAMP3 PLAT BANK1 TMPRSS6 LAIR2 CD226 KLRF1 HSD17B11 GZMA CXCL13 CD38 MS4A2 CD19 CCL22 CXCR3 CD274 LAG3 IFIT1 CD58 CD68 TBX21

Column: DataSheet2.xls-Table_S7-Unnamed_4
Caption: Click here for additional data file
Genes (23): CLEC5A IFIT2 SMAD2 CD27 CCND1 TAP1 CD209 CD8B CTSC HLA-C CD160 LGALS9 TGFBR2 BLK CCL1 KDM6B CTLA4 TPSAB1 CXCR5 CD70 AHR THEMIS2 GZMB

Column: DataSheet2.xls-Table_S7-Unnamed_5
Caption: Click here for additional data file
Genes (18): CD28 CYBB CXCL2 CXCR6 MEGF9 ICOSLG CD244 LGMN PDCD1LG2 CCL13 STAT4 TNFRSF9 LAPTM4B GLYR1 CXCL10 IL3RA IFIT3 BTLA

Column: DataSheet2.xls-Table_S7-Unnamed_6
Caption: Click here for additional data file
Genes (16): IRF7 MNDA CD79A CD40LG NECTIN3 GATA3 CCL14 TFRC HLA-DQB1 CD274 SLAMF1 CD38 PLAUR FUCA1 CXCL13 ICOS

Column: DataSheet2.xls-Table_S7-Unnamed_7
Caption: Click here for additional data file
Genes (17): IL12RB2 IL26 TNFSF14 CTLA4 HLA-DQB2 CXCL9 IRF8 ICOS RNF145 TGFBR3 GPNMB F5 AIM2 CD80 CD79B NLRP12 ISG20

Column: DataSheet2.xls-Table_S7-Unnamed_8
Caption: Click here for additional data file
Genes (16): TNFSF15 PDCD1LG2 PADI4 GNLY HAVCR2 MMP7 LILRA4 LTA MX1 IL11RA HS3ST2 SLAMF1 NETO2 FCRL1 TIGIT HLA-DQA2

Column: DataSheet2.xls-Table_S7-Unnamed_9
Caption: Click here for additional data file
Genes (16): LGMN ICAM1 CCL11 TNFRSF18 PHEX FCRL3 LAG3 TNFSF18 GZMB TIGIT KLRD1 SELL MX2 ADAT2 CSF2 HLA-DQA1

Column: DataSheet2.xls-Table_S7-Unnamed_10
Caption: Click here for additional data file
Genes (15): HLA-A MX2 IRF4 PLD4 RSAD2 TRANK1 TNFSF4 IFNG TNFRSF25 LAIR1 MMP9 HVCN1 CD70 CHST2 IL4I1

Column: DataSheet2.xls-Table_S7-Unnamed_11
Caption: Click here for additional data file
Genes (14): TM4SF19 TNFSF8 TNFSF9 IL12A TNFSF10 TNFRSF4 HLA-DMA PRKCQ IL33 TIGIT CXCL9 CTLA4 PTCRA RALGPS2

Column: DataSheet2.xls-Table_S7-Unnamed_12
Caption: Click here for additional data file
Genes (9): NFE2L3 TNFSF9 CXCL12 ICOSLG ANXA1 TNFRSF8 IL12B HLA-DOB FCRL5

Column: DataSheet2.xls-Table_S7-Unnamed_13
Caption: Click here for additional data file
Genes (8): IRF1 TLR2 HLA-DRB1 KIR3DL1 SIRPG LIMA1 TNFRSF9 CXCL10

Column: DataSheet2.xls-Table_S7-Unnamed_14
Caption: Click here for additional data file
Genes (8): LPXN HFE BMPER TNFSF14 CD86 PLA2G2D PRF1 IL1R2

Column: DataSheet2.xls-Table_S7-Unnamed_15
Caption: Click here for additional data file
Genes (7): IL2RG STAT1 BMP8A HLA-B ITGA2 PDCD1 ICOS

Column: DataSheet2.xls-Table_S7-Unnamed_16
Caption: Click here for additional data file
Genes (7): LAIR1 TBX21 CCL5 CXCL11 HSDL2 HLA-DRB5 MX1

Column: DataSheet2.xls-Table_S7-Unnamed_17
Caption: Click here for additional data file
Genes (6): LCK HLA-DOA IL21R TNFRSF8 HTATIP2 HMOX1

Column: DataSheet2.xls-Table_S7-Unnamed_18
Caption: Click here for additional data file
Genes (6): FKBP1A HLA-DPB1 CD276 TNFSF15 TRAF3IP3 IL17B

Column: DataSheet2.xls-Table_S7-Unnamed_19
Caption: Click here for additional data file
Genes (6): TNFRSF14 HLA-DRA TIGIT TIRAP TNFRSF9 CD86

Column: DataSheet2.xls-Table_S7-Unnamed_20
Caption: Click here for additional data file
Genes (5): MAL ILF2 CCR8 IL33 IDO2

Column: DataSheet2.xls-Table_S7-Unnamed_21
Caption: Click here for additional data file
Genes (5): PTGES CX3CR1 LILRB1 CD276 LTA

Column: DataSheet2.xls-Table_S7-Unnamed_22
Caption: Click here for additional data file
Genes (6): TNFRSF12A HLA-F SLC35F2 CCR8 CD40 DOK2

Column: DataSheet2.xls-Table_S7-Unnamed_23
Caption: Click here for additional data file
Genes (6): TNFSF12 TNFRSF4 HLA-G SCARB1 CD6 IL21R

Column: DataSheet2.xls-Table_S7-Unnamed_24
Caption: Click here for additional data file
Genes (6): CD14 CSF3 TNFSF14 AHCYL1 HLA-DMB PAG1

Column: DataSheet2.xls-Table_S7-Unnamed_25
Caption: Click here for additional data file
Genes (6): HLA-DPA1 SOCS2 BLNK HHLA2 TNFSF4 LAX1

Column: DataSheet2.xls-Table_S7-Unnamed_26
Caption: Click here for additional data file
Genes (5): IFIT3 PLEK CD244 BMP3 ETV7

Column: DataSheet2.xls-Table_S7-Unnamed_27
Caption: Click here for additional data file
Genes (5): BCL2L1 CD274 RETNLB CX3CL1 PIK3CD

Column: DataSheet2.xls-Table_S7-Unnamed_28
Caption: Click here for additional data file
Genes (5): SLAMF1 RRAGB IFIT2 BMP5 HAVCR2

Column: DataSheet2.xls-Table_S7-Unnamed_29
Caption: Click here for additional data file
Genes (5): XCL1 CD27 ISG15 ACSL4 CXCR2

Column: DataSheet2.xls-Table_S7-Unnamed_30
Caption: Click here for additional data file
Genes (5): CHRNA6 GPR171 TNFRSF10D BTLA OAS2

Column: DataSheet2.xls-Table_S7-Unnamed_31
Caption: Click here for additional data file
Genes (5): XCL2 LGALS9 BMP2 BATF REL

Column: DataSheet2.xls-Table_S7-Unnamed_32
Caption: Click here for additional data file
Genes (5): CXCL14 TBX21 OAS3 LAX1 TMIGD2

Column: DataSheet2.xls-Table_S7-Unnamed_33
Caption: Click here for additional data file
Genes (5): CD28 CD2 CCL28 CD44 ADPRH

Column: DataSheet2.xls-Table_S7-Unnamed_34
Caption: Click here for additional data file
Genes (5): PPARG TNFRSF4 CXCL3 CD48 CD53

Column: DataSheet2.xls-Table_S7-Unnamed_35
Caption: Click here for additional data file
Genes (5): BST2 BMP6 KLHL6 ANKRD10 TNFRSF25

Column: DataSheet2.xls-Table_S7-Unnamed_36
Caption: Click here for additional data file
Genes (5): OAS1 CCL21 CD40LG CD274 SLAMF6

Column: DataSheet2.xls-Table_S7-Unnamed_37
Caption: Click here for additional data file
Genes (5): CD40 ADORA2A NOX1 CASP1 CXCL9

Column: DataSheet2.xls-Table_S7-Unnamed_38
Caption: Click here for additional data file
Genes (5): SIT1 VTCN1 PLA2G2A LY75 CCL23

Column: DataSheet2.xls-Table_S7-Unnamed_39
Caption: Click here for additional data file
Genes (5): TNFRSF4 IFIT1 IL6 CD160 NPTN

Column: DataSheet2.xls-Table_S7-Unnamed_40
Caption: Click here for additional data file
Genes (5): TNFRSF18 CD79A CD44 IFITM3 SSTR3

Column: DataSheet2.xls-Table_S7-Unnamed_41
Caption: Click here for additional data file
Genes (5): CD247 TNFSF18 GRSF1 IL1RN IL17RD

Column: DataSheet2.xls-Table_S8-Univariable_and_multivariable_Cox_regression_analysis_for_DEGs_between_the_three_cuproptosis_molecular_subtypes
Caption: Click here for additional data file
Genes (147): CXCL11 HMGA1 SLC47A1 ABCA3 SPINK1 SCTR SLC15A1 AGER HLA-DMA INSL4 ISG15 KCNJ15 WNT4 SLC22A3 HJURP CDH3 OGN HLA-DPA1 SFTPD CDKN2A HLA-DMB S100P DUSP4 DLC1 AURKB INHA GLS ATP8A1 CA10 SCGB1A1 FA2H CDC45 ECT2 CLIC2 TROAP CDC6 GGH CH25H SFTPC MUC4 ADH1B HLA-DPB1 AQP3 SYT13 AKR1B10 CSF2 FOXM1 ICAM4 PIGR MFAP4 PMAIP1 SLC7A11 LYPD3 LRRC36 KIT SORBS2 CD74 CCNB1 E2F8 HPGD SLC44A4 PRAME CHIA PLAU FOLR1 DEFB1 CYP4B1 CXCL10 CPB2 CCNB2 C7 HLA-DRA HABP2 KIFC1 C5 GSTA1 CA12 CST6 ICAM1 CTSE TPX2 ZNF682 IL27RA USH1C CDC20 MUC5B TRIP13 TMPRSS11E NEIL3 HOXD1 ATP2C2 S100A2 EPS8L3 MYBL2 CD55 CD69 CCL17 OIP5 SCNN1B HNF1B SPINK2 CRISP3 MUC5AC IGFBP1 GBP1 HLA-DQB2 TFF1 BACE2 PLA2G1B KCNK5 SLC2A1 C4BPA FMO5 CRYM PGC CRABP2 MNDA CYP24A1 PLLP ESPL1 TMEM100 TNNT1 TLR2 APOBEC3B TRIM31 PRC1 GPR87 AURKA BUB1B KLK11 FANCI CDCA3 S100B SCN7A CADM1 DMBT1 BIRC5 EPHX1 IFT57 DOK4 SERPINB3 TFCP2L1 ANXA10 CD83 SPAG5 IL37 IRX5

Column: DataSheet2.xls-Table_S9-The_genes_and_their_risk_coefficient_in_the_CGR_score_formula
Caption: Click here for additional data file
Genes (17): SCTR SPAG5 FOXM1 FANCI CXCL10 GSTA1 IGFBP1 SLC15A1 FOLR1 CDCA3 C7 C5 IL27RA DUSP4 HJURP TMPRSS11E ECT2
